Paper: PMC8881120
Source: Rummagene, which extracts columns of genes from supplementary tables. Genes are given as human symbols even where the study used another organism, and not in the table's order.

Column: JO2022-8402568.nxml--Id
Caption: the others (PPID, VDAC1, FTH1, CHMP3, and CHMP1A) were harmful factors (Figure 3(h) and **Table 1**  Multivariate Cox results of NRGs based on TCGA-HNSCCTRAF5PPIDVDAC1FTH1CHMP3CHMP1ATYK2
Genes (7): TRAF5, VDAC1, CHMP3, PPID, CHMP1A, FTH1, TYK2
